Paper: PMC8179923
Source: Rummagene, which extracts columns of genes from supplementary tables. Genes are given as human symbols even where the study used another organism, and not in the table's order.

Column: 41398_2021_Article_1474.nxml--Annotated_genes
Caption: Eight sites reached a suggestive threshold of p < 1 × 10−5 (see Table **2**)  Top 10 differentially methylated CpG sites associated with binary response and ΔHDRSTNKSRAB21AQRRAPGEF2MED25SHQ1DDX21TSPOAP1;TSPOAP1-AS1FKBP5D2HGDHFXR2FGF18ST20-MTHFS;ST20;ST20-AS1AIPPDE9ARGS7UFL1
Genes (15): RGS7 SHQ1 MED25 RAPGEF2 FKBP5 FXR2 AQR FGF18 D2HGDH UFL1 DDX21 RAB21 AIP PDE9A TNKS
